Paper: PMC12570366
Gene lists read by software from the paper's tables and supplementary files (Rummagene). Names were converted to human gene symbols, whatever the organism studied; row order is not kept.

Column: ECE3-15-e72313-s002.xlsx-Table_S4-FID
Genes (7): C4B ELP1 MMP12 MTR NR3C2 PLOD1 RELN

Column: ECE3-15-e72313-s002.xlsx-Table_S5-Gene
Genes (48): AP3S1 APBA1 ARV1 ATG12 ATP6V1G3 BRSK2 CCSER1 CD180 CNTN5 CRYL1 CSMD1 DGLUCY EPAS1 FAM135A FAM89A FCHO2 GABRA4 GABRB1 GCC2 GNPAT GOLM1 GRIN3A HCN1 ITGA1 KANK1 LRRIQ1 LURAP1L LY75 MAST4 MOB2 MUC5B NEK7 NELL1 NFIB NNT PAIP1 PARP8 PTAR1 PTPRC RBMX RNF38 SMARCA2 SRBD1 SREK1 TRIM67 TTC13 VPS13A ZNG1A
